Source: Rummagene, which extracts columns of genes from supplementary tables. Genes are given as human symbols even where the study used another organism, and not in the table's order.

Genes (42): DSP, CC2D2A, NTRK1, ABCA12, TNNT2, BARD1, DSG2, STK11, LAMA3, KRT10, IDS, PEX1, RP1, SCN5A, KRT1, ABCC8, CEP290, MUTYH, F5, CACNA1C, MLH1, SLC26A4, AKAP9, PKP2, TSC1, RAD50, SMPD1, AGL, PKD1, ATP7B, AGXT, CFTR, EXT1, BLM, HEXA, DMD, CDH23, PKHD1, LAMC2, USH2A, GLI3, EMC4
Column: pone.0029500.s005.xlsx-Sheet1-Gene_Symbol
Caption: were an additional 72 candidate mutations in 49 genes unrelated to the six diseases (**Table S3**)  The list of our own polymorphism database for these 193 genes in 100 blood samples from 100 human adults.(XLSX)  Click here for additional data file

Genes (16): SCN1B, SLC25A15, SCN5A, FGFR3, SNTA1, KCNH2, KCNQ1, FKRP, CEP290, IDUA, CYP21A2, PKD1, COL1A2, ABCC1, CHEK2, CDH23
Column: pone.0029500.s006.xls-10_sample_mediandepth-Gene_name
Caption: were sequenced, with a median depth of less than 30-fold across the ten samples (**Table S4**)  The list of 29 exons with a median depth of less than 30-fold across the ten samples.(XLS)  Click here for additional data file

Genes (190): KIT, TMEM67, BCKDHB, CTSK, AXIN2, KCNE2, GPD1L, MSH6, HBA1, AKAP9, TMEM43, RS1, PEX7, MYO7A, MYL2, GCH1, RAD51C, PEX1, FAH, PEX26, KCNJ2, F5, LDB3, CFTR, DMD, MLH3, PKD1, ALDOB, ABCA12, GJB2, PPT1, ARSA, SLC25A15, GAA, LAMC2, CACNB2, CDH23, HADHA, MSH2, GLI3, MLH1, SCN4B, MET, COMP, KRT1, ATM, LAMP2, KRT10, TSC2, CTNS, GJB6, CRTAP, KCNQ1, STK11, MPI, GHR, SLC12A6, ABCC1, IL2RG, ACTN2, BRIP1, TBX5, SMN1, DES, PEX2, LAMA3, MUTYH, HOXD13, MYBPC3, HEXA, COL1A1, CDH1, TH, CTF1, SLC26A2, PTEN, KCNH2, SCN5A, IDUA, FMR1, RAD50, AGXT, TP53, ANK2, NPHP1, HTT, PMS1, MRE11, ARL13B, PKP2, SLC26A4, NBN, PRKAG2, BRCA2, G6PD, RPGR, LMNA, AGA, GALC, F8, AHI1, FH, HBB, DSG2, NPC1, EMD, VCL, ALAS2, COL1A2, SMPD1, SACS, OFD1, GLA, COL4A5, DLD, EPCAM, TPM1, PLN, PAH, KCNE1, FKRP, HBA2, BLM, SGCD, GRHPR, APC, POMGNT1, CHEK2, CSTB, TCAP, PMS2, ATP7B, MYH7, MYL3, CEP290, PKHD1, PYGM, CACNA1C, CAV3, RET, ABCC8, GALT, IDS, SPG11, G6PC1, PMP22, FGFR3, CC2D2A, FGFR2, RPGRIP1L, PMM2, PALB2, PTS, MPZ, NTRK1, DBT, SNTA1, GPR143, CYP21A2, USH2A, DSP, AGL, CHM, ACTC1, DMPK, BCKDHA, DSC2, INPP5E, LAMB3, IVD, TMEM216, FXN, TNNI3, SCN1B, FBN1, GBA1, RP1, TTPA, CDC73, BTD, LCAT, TNNT2, FGD1, STS, BARD1, CSRP3, GCDH, BRCA1, TSC1, PDGFRA
Column: pone.0029500.s004.xls-Info-Gene_Symbol
Caption: exon sequences plus their flanking sequences (100 bp on each side of the exon, **Table S2**)  The information of DNA probes designed for the 193 genes including 3382 exons plus their flanking sequences.(XLS)  Click here for additional data file

Genes (191): RP1, HTT, CACNB2, TCAP, TH, SACS, PRKAG2, CSRP3, EXT1, PDGFRA, NPC1, FMR1, CTSK, KIT, PPT1, DMD, ATP7B, PMP22, NPHP1, ABCC8, F5, MPI, PYGM, VCL, MPZ, HBA1, FAH, ACTN2, HOXD13, TPM1, SLC26A2, EPCAM, KCNE2, ARSA, COL4A5, CC2D2A, GHR, AGL, LMNA, G6PD, INPP5E, MYBPC3, SCN4B, MLH1, GLA, SPG11, SLC25A15, SLC12A6, TNNT2, PMS1, BLM, COL1A1, KCNE1, FH, COL1A2, ARL13B, PEX1, MSH6, IDS, STS, PEX26, SGCD, HBB, LDB3, FKRP, SMN1, HEXA, PTS, STK11, AHI1, ALDOB, GAA, DSC2, CDH1, PEX7, USH2A, PMM2, TNNI3, TBX5, TMEM216, MYL3, DSP, CTNS, NTRK1, GLI3, PKHD1, FGD1, MRE11, SCN5A, ANK2, PKP2, GBA1, CHM, DSG2, MLH3, IVD, CAV3, PALB2, COMP, GJB2, BRCA1, FGFR2, ALAS2, LAMA3, RET, CDC73, BRCA2, RS1, LAMP2, CYP21A2, MYH7, GJB6, MUTYH, PEX2, PLN, RPGRIP1L, PTEN, SNTA1, AXIN2, KRT1, ABCC1, FBN1, PAH, AKAP9, CHEK2, BARD1, GPR143, F8, TSC1, ACTC1, TSC2, CDH23, GRHPR, CFTR, HADHA, MET, MYL2, ABCA12, EXT2, KCNJ2, LAMC2, GALC, KRT10, BTD, CTF1, LCAT, CEP290, IDUA, PMS2, OFD1, DBT, GCDH, KCNH2, PKD1, ATM, CRTAP, POMGNT1, MSH2, GCH1, SMPD1, G6PC1, LAMB3, DLD, RAD50, APC, HBA2, GALT, DMPK, FXN, SCN1B, RPGR, AGA, NBN, GPD1L, BCKDHB, KCNQ1, RAD51C, IL2RG, TMEM67, TTPA, AGXT, FGFR3, BCKDHA, BRIP1, DES, CACNA1C, MYO7A, TP53, TMEM43, CSTB, EMD
Column: pone.0029500.s003.xls-gene_diseases-Gene_Symbol
Caption: and adjacent intron sequences of 193 genes causing distinct hereditary diseases (approximately 1.54 Mb, **Table S1**)  The list of 193 genes causing distinct hereditary diseases with a higher incidence in the Chinese population.(XLS)  Click here for additional data file

Paper: PMC3244462
